Paper: PMC8072393
Source: Rummagene, which extracts columns of genes from supplementary tables. Genes are given as human symbols even where the study used another organism, and not in the table's order.

Column: fcell-09-668735.nxml--Target
Caption: each disease, as well as the potential for each factor as a drug target (**Table 1**)  Pharmacological targeting of DDR factorsATMRNF8p53IRE1PERKATF6
Genes (5): ATF6, ATM, EIF2AK3, ERN1, RNF8
